Paper: PMC3418699
Gene lists read by software from the paper's tables and supplementary files (Rummagene). Names were converted to human gene symbols, whatever the organism studied; row order is not kept.

Column: OXIMED2012-785743.nxml--Gene_symbol
Caption: and melting profile evaluation. Primer sequences for quantitative gene expression analysis are shown in **Table 1**BAXBIDBCL2A1BCL2L1GAPDH
Genes (5): BAX BCL2A1 BCL2L1 BID GAPDH
